Paper: PMC9238224
Gene lists read by software from the paper's tables and supplementary files (Rummagene). Names were converted to human gene symbols, whatever the organism studied; row order is not kept.

Column: 10020_2022_498_MOESM1_ESM.xlsx-T1_Upstream_Kinases-GeneSymbol_upstream
Caption: Organoid lysates (**1**)  Additional file 1. Additional tables
Genes (40): ABL1, BTK, CSK, CSNK2A1, DDR1, EGFR, EPHA3, EPHA4, EPHB1, ERBB2, FER, FES, FGFR3, FLT1, HCK, INSR, ITK, JAK1, JAK2, JAK3, KDR, KIT, LCK, LYN, MAP2K1, MAP2K2, MAP2K6, MAPK1, MAPK11, MAPK3, MST1R, PDGFRB, PTK2, PTPN11, RET, SRC, SYK, TNK2, TYK2, WEE1

Column: 10020_2022_498_MOESM1_ESM.xlsx-T1_Upstream_Kinases-ENSEMBL_upstream
Caption: Organoid lysates (**1**)  Additional file 1. Additional tables
Genes (46): ABL1, BTK, CSK, CSNK2A1, CTNNB1, DDR1, EGFR, EPB41, EPHA3, EPHA4, EPHB1, ERBB2, FER, FES, FGFR3, FLT1, HCK, INSR, IRS1, ITK, JAK1, JAK2, JAK3, KDR, KIT, LCK, LYN, MAP2K1, MAP2K6, MAPK1, MAPK11, MAPK3, MAPK8, MST1R, NCF1, PDGFRA, PTK2, PTK2B, PTPN11, RET, SRC, SYK, TNK2, TYK2, WEE1, YES1

Column: 10020_2022_498_MOESM1_ESM.xlsx-T4_CCAO_vs_non-tumor-GeneSymbol_upstream
Caption: Organoid lysates (**1**)  Additional file 1. Additional tables
Genes (32): ABL1, BTK, CSK, CSNK2A1, DDR1, EGFR, EPHA4, EPHB1, FER, FES, FGFR3, FLT1, HCK, INSR, ITK, JAK1, JAK2, JAK3, KDR, KIT, LCK, LYN, MAPK11, MST1R, PDGFRB, PTK2, PTPN11, RET, SRC, SYK, TNK2, WEE1
